Paper: PMC11545870
Gene lists read by software from the paper's tables and supplementary files (Rummagene). Names were converted to human gene symbols, whatever the organism studied; row order is not kept.

Column: ijms-25-11728.nxml-Table_2-Gene
Genes (7): ALPL SLC5A1 SMC1A TRIO TRPV4 TTN WNT10A
